Paper: PMC11394741
Source: Rummagene, which extracts columns of genes from supplementary tables. Genes are given as human symbols even where the study used another organism, and not in the table's order.

Column: ijms-25-09322.nxml-Table_2-Gene_ID; ijms-25-09322.nxml-Table_2-ENSEMBL_ID
Genes (31): CHIT1, ATP12A, HMX3, SH2D6, MT1H, PWP2, SFRP2, SULT2A1, OLFM4, ITPRID1, SLC13A3, DUOXA2, SVOPL, HTR3E, HSD3B2, DUOX2, SH2D7, AFF2, ELFN2, KLK12, CR2, HTR3C, GATD3, LGSN, GTF2H2, LTF, CCNO, MGAM2, CHAT, PI16, ADGRF1

Column: ijms-25-09322.nxml-Table_4-DEG_1
Genes (7): LCP2, C1QC, DUOX2, GTF2H2, C1QA, SI, LRP5

Column: ijms-25-09322.nxml-Table_4-DEG_2
Genes (6): C1QC, CD247, C1QB, SUPT4H1, SFRP1, MGAM

Column: ijms-25-09322.nxml-Table_4-DEG_4
Genes (5): C4B, C6, MASP1, C1S, KREMEN1

Column: ijms-25-09322.nxml-Table_5-Gene; ijms-25-09322.nxml-Table_7-Gene
Genes (8): SLC9B1, SLC5A1, LRP6, SFRP1, SCNN1G, UBC, CA4, MGAM

Column: ijms-25-09322.nxml-Table_5-Gene_1; ijms-25-09322.nxml-Table_7-Gene_1
Genes (7): FZD1, SLC5A1, DUOX2, SFRP1, SCNN1G, AKAP1, CA4

Column: ijms-25-09322.nxml-Table_6-Gene
Genes (11): UBC, SLC5A1, FZD1, SCNN1G, MGAM, SFRP1, AKAP1, LRP6, SLC9B1, DUOX2, CA4
